Paper: PMC12290679
Gene lists read by software from the paper's tables and supplementary files (Rummagene). Names were converted to human gene symbols, whatever the organism studied; row order is not kept.

Column: qims-15-07-6571.nxml-Table_1-Gene_name
Genes (10): APOO, APOA4, APCS, TTR, APOOL, APOA1, APOE, IGLL5, APOC3, IGSF10
